Paper: PMC2913282
Source: Rummagene, which extracts columns of genes from supplementary tables. Genes are given as human symbols even where the study used another organism, and not in the table's order.

Column: msb201031-s3.xls-MR_GC-Supplementary_Table_II_Candidate_Master_Regulators_of_Germinal_Center_Formation
Caption: Supplementary Table II
Genes (117): AHR ARNT ATF1 ATF5 BCL6 BHLHE40 CBFB CDX2 CEBPB CREB1 CREM CUX1 DBP E2F1 E2F3 E2F4 E2F5 ENO1 EP300 ERF ESR1 ETS1 ETV6 FLI1 FOSB FOSL1 FOSL2 FOXJ2 FOXM1 FOXO1 FOXO3 FOXO4 GABPA GABPB2 HIF1A HMGA1 HNF1A HSF2 IRF1 IRF3 IRF4 IRF5 IRF7 IRF9 JUN JUNB JUND KLF12 LMO2 MAX MAZ MTF1 MXI1 MYB MYC MYF6 MZF1 NCOA1 NFATC1 NFATC3 NFIC NFKB2 NFYA NFYB NR1H2 NR1H3 NR3C1 NRF1 PAX8 PBX2 PBX3 POU2AF1 POU2F1 POU2F2 POU6F1 PRDM2 PTTG1 RARA RARG RB1 RBL2 RBPJ REL RELA RUNX1 RUNX3 RXRA SMAD1 SMAD2 SMAD3 SMAD4 SMAD5 SOX2 SOX5 SP3 SPIB STAT2 STAT3 STAT4 STAT5A STAT6 TBX5 TCF3 TCF7 TF TFAP4 TFDP1 TFE3 TGIF1 THRA TP53 USF2 VDR YY1 ZBTB18 ZBTB7A ZNF148

Column: msb201031-s4.xls-shadowRes-Supplementary_table_III_Differentially_active_transcription_factors_and_their_shadowing_regulator_s
Caption: Supplementary Table III
Genes (107): AHR ARNT ATF1 ATF5 BCL6 BHLHE40 CBFB CDX2 CEBPB CREB1 CREM CUX1 E2F1 E2F3 E2F4 E2F5 ENO1 EP300 ESR1 ETS1 ETV6 FLI1 FOSL1 FOXJ2 FOXM1 FOXO1 FOXO3 GABPA GABPB2 HIF1A HMGA1 HNF1A HSF2 IRF1 IRF3 IRF4 IRF5 IRF7 IRF9 JUN JUNB JUND KLF12 LMO2 MAX MAZ MTF1 MXI1 MYB MYC MYF6 MZF1 NCOA1 NFATC1 NFATC3 NFIC NFKB2 NFYA NFYB NR1H2 NR1H3 NR3C1 PAX8 PBX2 PBX3 POU2AF1 POU2F1 POU2F2 POU6F1 PRDM2 PTTG1 RARA RARG RB1 RBL2 RBPJ REL RELA RUNX1 RUNX3 RXRA SMAD1 SMAD2 SMAD3 SMAD4 SMAD5 SOX2 SOX5 SP3 SPIB STAT2 STAT3 STAT4 STAT5A STAT6 TBX5 TCF3 TCF7 TFAP4 TFDP1 TFE3 TGIF1 THRA VDR ZBTB18 ZBTB7A ZNF148

Column: msb201031-s1.pdf-2-Gene_from_pre-Replication_or_Replication_initiation_complexes
Caption: Supplementary informationSupplementary text, Supplementary figures S1–15, Supplementary tables SI–X
Genes (6): CDC45 CDC6 CDC7 CHEK2 DBF4 ORC6

Column: msb201031.nxml--Master_regulator
Caption: To preliminarily validate the results, we examined whether MARINa-inferred MRs included established GC MRs (**Table I**)  Known MRs of germinal center formation and maintenance and MARINa inferenceBACH2BCL6IRF8POU2AF1SPIB
Genes (5): BACH2 BCL6 IRF8 POU2AF1 SPIB
